Paper: PMC12236066
Gene lists read by software from the paper's tables and supplementary files (Rummagene). Names were converted to human gene symbols, whatever the organism studied; row order is not kept.

Column: szaf033.nxml-Table_1-Gene
Genes (9): FABP4, ADIPOQ, LEP, KRT7, CDH1, KRT5, LPL, GAPDH, THY1

Column: szaf033_suppl_supplementary_figures_s2.docx-0-Gene
Genes (5): THY1, KRT5, CDH1, KRT7, GAPDH
